Gene lists read by software from the paper's tables and supplementary files (Rummagene). Names were converted to human gene symbols, whatever the organism studied; row order is not kept.

Genes (7): SERPINE2, SERPINA4, SERPINB1, SERPINB6, SERPINB5, SERPINB8, PI3
Column: pone.0155940.s006.docx-0-Principal_investigators; pone.0155940.s007.docx-0-Principal_investigators; pone.0155940.s005.docx-0-Principal_Investigators
Caption: being compliant with the treatment. Half of the PIs spontaneously added (see quotes in **S6 Table**)  Opinion 4b: The PI also considers the family circle of the patient.(DOCX)  Click here for additional data file

Paper: PMC4873029
